Paper: PMC8104143
Gene lists read by software from the paper's tables and supplementary files (Rummagene). Names were converted to human gene symbols, whatever the organism studied; row order is not kept.

Column: medi-100-e25807-s003.docx-0-algorithms
Caption: Supplemental Digital Content
Genes (21): C3AR1 PPBP CXCL12 HLA-DRA HLA-DPA1 APLNR MCC CCR5 P2RY14 HTR1F CCL1 HLA-DQB2 PTGER3 GNAI1 HLA-DRB1 HLA-DQA2 CCR2 APP GABBR1 GNG11 POMC

Column: medi-100-e25807-s003.docx-0-algorithms_1
Caption: Supplemental Digital Content
Genes (20): IRF4 CIITA HLA-DQA2 HLA-DPB1 GABBR1 HLA-DQB2 PTGER3 IRF8 HLA-DMB P2RY14 C3AR1 APLNR CCR2 CCR5 GBP4 VCAM1 HTR1F CCL1 HLA-DPA1 HLA-DOA

Column: medi-100-e25807-s003.docx-0-algorithms_2
Caption: Supplemental Digital Content
Genes (20): POMC HLA-DPB1 APLNR HLA-DQB1 APP P2RY14 HLA-DQA2 HLA-DRB5 PPBP CCR5 C3AR1 GNAI1 HLA-DQA1 HLA-DRB1 GNG11 HLA-DQB2 HTR1F HLA-DPA1 HLA-DRA CXCL12

Column: medi-100-e25807-s003.docx-0-algorithms_3
Caption: Supplemental Digital Content
Genes (20): HLA-DQB2 HLA-DQB1 APOB APP POMC HLA-DRB1 COL1A2 HLA-DRA PPBP C3AR1 CXCL12 HLA-DQA1 VCAM1 HLA-DPB1 GNAI1 HLA-DQA2 GNG11 CCR5 HLA-DRB5 HLA-DPA1

Column: medi-100-e25807-s003.docx-0-algorithms_4
Caption: Supplemental Digital Content
Genes (20): GNAI1 APLNR POMC CCR2 GNG11 PROK2 F2R PTGER1 C3AR1 CCR5 CXCL12 HTR1F P2RY14 CCL1 APP PTGER3 GABBR1 LPAR6 EDNRB PPBP

Column: medi-100-e25807-s003.docx-0-algorithms_5
Caption: Supplemental Digital Content
Genes (20): EGF GNG11 GNAI1 CXCL12 ITGB3 PPBP SPARC PTK2 LRG1 IGF2 TGFBI AR PRKACG VCAM1 RETN HLA-DRB1 APOB COL1A2 APP COL5A1

Column: medi-100-e25807-s003.docx-0-algorithms_6
Caption: Supplemental Digital Content
Genes (20): PRKACG CCL1 APLNR GABBR1 GNG11 HTR1F CCR2 CCR5 PTGER3 P2RY14 CXCL12 POMC EGF C3AR1 PPBP PTK2 SPARC GNAI1 HLA-DRB1 APP

Column: medi-100-e25807-s003.docx-0-algorithms_7
Caption: Supplemental Digital Content
Genes (20): PTGER3 PTK2 HLA-DRB1 GNAI1 HLA-DRA GABBR1 EGF APOB PPBP CCR2 HTR1F P2RY14 CCR5 APP CCL1 GNG11 POMC CXCL12 APLNR C3AR1

Column: medi-100-e25807-s003.docx-0-algorithms_8
Caption: Supplemental Digital Content
Genes (20): GNG11 P2RY14 APOB CCR2 GNAI1 CCR5 PPBP PTK2 PTGER3 POMC CXCL12 EGF GABBR1 HTR1F APP APLNR SPARC CCL1 IGF2 C3AR1

Column: medi-100-e25807-s003.docx-0-algorithms_9
Caption: Supplemental Digital Content
Genes (20): APOB HLA-DRA EGF IGF2 SPARC GNG11 CXCL12 COL1A2 CTSG GNAI1 ITGB3 PRKACG LRG1 HLA-DRB1 APP PPBP AR VCAM1 RETN PTK2

Column: medi-100-e25807-s003.docx-0-algorithms_10
Caption: Supplemental Digital Content
Genes (20): ADAMTS14 CXCL12 ITGA9 IGF2 PRKACG GNG11 HLA-DRA PPBP COL1A2 SPARC COL5A1 APOB GNAI1 CTSG EGF ITGB3 PTK2 VCAM1 HLA-DRB1 APP

Column: medi-100-e25807-s003.docx-0-algorithms_11
Caption: Supplemental Digital Content
Genes (20): CHRDL1 F2RL1 WFS1 P2RY14 HTR1F FNBP1L GABBR1 LAMA3 CFD PTGER3 EPHA2 SYT1 CCR2 APLNR CCL1 HCRTR1 PROK2 LPAR6 SPRY1 ENAM
